Gene lists read by software from the paper's tables and supplementary files (Rummagene). Names were converted to human gene symbols, whatever the organism studied; row order is not kept.

Genes (7): ACKR2, CENPX, DIO2, DIO3, MAB21L3, UBA7, USE1
Column: CSBJ-1-e201207003.nxml--Descriptor_s_sign
Caption: (property or activity of interest). Twelve Dragon descriptors selected for modeling are represented in **Table 2**  Table 2. Dragon descriptors selected for modelingD1D2D3D4D5D6D7D8D9D10D11D12

Paper: PMC3962111
